Paper: PMC4745990
Gene lists read by software from the paper's tables and supplementary files (Rummagene). Names were converted to human gene symbols, whatever the organism studied; row order is not kept.

Column: v1.xml-Table_1-Dominant_inheritance
Genes (8): ACTN4 ARHGAP24 CD2AP CFH INF2 LMX1B TRPC6 WT1

Column: v1.xml-Table_1-Recessive_inheritance
Genes (18): ARHGDIA COL4A3 COL4A4 COQ2 COQ6 COQ8B EMP2 ITGA3 ITGA4 LAMB2 MYO1E NPHS1 NPHS2 PDSS2 PLCE1 PTPRO SCARB2 SMARCAL1
